Paper: PMC9001660 (part 1 of 2)
Gene lists read by software from the paper's tables and supplementary files (Rummagene). Names were converted to human gene symbols, whatever the organism studied; row order is not kept.

Column: 41467_2022_29173_MOESM5_ESM.xlsx-Fig_1c_cluster_DEGs-gene
Caption: the most significantly upregulated was NKG7, which is essential in the mobilization of cytotoxic vesicles**2**  Supplementary Data 2
Genes (1710): CELF2, IL7R, NLRP1, CDC73, BEX2, NCOR2, HIPK1, NSF, IL6ST, CCDC88C, HLA-DQB1, ARL6IP5, WTAP, JAKMIP1, SLFN12L, ISG20, CD3E, MVD, MAP3K8, RPS26, UAP1, SLC38A1, CRIP2, RIC1, SFPQ, NRIP1, CD96, SRRM1, ACTB, DNAJB6, IDI1, CD47, ITPRIP, RLIM, FOSL2, WDR36, TCERG1, DOCK8, XCL2, LUC7L2, SFSWAP, CLTC, RNF168, ATP5F1D, BLOC1S6, ODC1, CNST, VCAN, DYRK1A, NSD1, NEMF, RAP1B, PYHIN1, ITK, MT-ATP8, G3BP2, DNAJA1, PNISR, KDM2A, RBSN, CAMK4, TMBIM6, PAFAH1B1, CORO1A, NFATC2IP, NUFIP2, USP42, RSL1D1, AQP3, CCNH, SF1, VPS13C, TIFA, FAU, UBR4, MT-CYB, PPM1G, PDZD8, CDS2, IKZF5, ANXA5, SPOCK2, RPL28, LILRB1, MT-ND5, SCAF8, SERINC5, MACF1, RGS1, ATP5MG, PRMT2, TAX1BP1, KDM6A, PRPF40A, RBPJ, GLIPR2, SENP5, CLEC11A, ATAD2, AKIRIN2, OXNAD1, CTSD, HNRNPDL, TOB1, ENC1, NAA16, IFITM2, AKAP9, CNOT1, ANKRD36, RIC3, DDX21, CPD, FGR, SNRNP200, HSPE1, TOP1, RBM38, XBP1, ATP6V1F, MYO5A, PGAM1, NECAP2, NXT1, FCER1G, RAB5IF, TTC14, NHERF1, GOLGA8B, HOPX, CDC25B, GOLGB1, CTPS1, OSTF1, LATS2, IKZF2, ARID1A, RUNX1, FBXO21, TRIP12, ANKRD44, LPAR6, MYL12A, SPPL2A, LRRFIP2, ZYX, RPL38, MED17, MTMR6, UBR5, TBC1D4, PPP2R5C, PMAIP1, RNF115, RHOG, U2SURP, STAT3, TRAF3IP3, CCT2, PTPRC, REST, CNOT6L, GNLY, TSEN54, MT-ND4, PLIN2, SLFN5, CD83, OSBPL9, MIDN, ALKBH7, SH2D1B, SLTM, TTC39C, KAT6A, BHLHE40, TIGIT, C1orf162, FOXP1, SEC23A, RHOC, UBE2D3, CRY1, SLC7A5, PBXIP1, LONP2, HELZ, SPON2, MAPK1, NIN, RABAC1, PPP1R18, HSP90AB1, DNAJC2, SMARCA5, MARK3, PPP3CC, COX5B, SELENOK, ZFP36, ITGB1, SLC3A2, CCNT2, LTB, PPP4R3B, DPP4, UTRN, BMS1, ATP5PB, TNFAIP8, ID2, SUPT5H, THOC2, MAFF, PRKCB, PBRM1, PTPN1, HIF1A, MEF2A, YME1L1, RPL17, FEM1B, HSPA8, SON, WHAMM, PAXX, ATG2A, PPP1R16B, FLT3LG, MED13, TNFSF9, RPL18A, ATM, PDXDC1, MTR, DUSP1, USB1, FOXJ3, ARPC5L, FNBP1, DOCK2, PPP1CC, SAMD8, APOBEC3G, UBL5, TP53BP2, GABARAPL1, SLC20A1, RBM5, XPO4, SPI1, PPTC7, SERTAD3, CYTH1, PARK7, CAPG, RPL3, IKZF3, EMD, SATB1, TXK, CYBA, NR1D1, EDRF1, CDC50A, ADSL, DIAPH1, H1-10, DHRS7, RORA, ANXA11, RBM8A, CLIC3, CDK11A, AFF1, RPL24, FBXW11, SENP6, RPS27, PCSK7, NECAP1, MED15, NAA50, SURF4, NFAT5, LAMP2, VPS13A, TRIR, PPIA, NR1D2, CD84, SPTBN1, ADGRG1, KAT6B, RPLP2, PER1, ARMH1, SH2D1A, ARIH2, RNF149, DHX9, HLA-DRA, BCLAF1, DNPH1, KLHL28, TAPBP, SLA2, TUBB, ZNF451, CRIP1, B3GNT2, RPL39, NPDC1, EIF4A1, JAZF1, ANKRD36B, NSD3, CRTAM, LYN, DHX8, RC3H1, ELF2, SSBP4, DNAJB14, EIF1, UPF2, CDK17, CTSW, WBP11, IGF2R, ATG14, KLRB1, SELENOT, DDIT3, UBB, SOAT1, MDM4, RPS25, PHIP, CDC5L, CUL5, PPP3CA, GZMB, YY1AP1, SAFB2, TUT7, ATP5PF, DBF4, VIM, MORC3, GATA3, C1GALT1, PRR7, MYO1F, ABLIM1, NINJ1, CD3D, ATP5MJ, ARHGAP10, CD68, S100B, SYTL2, BIRC6, RUNX3, RTKN2, PIAS1, GSTK1, USP47, SLC40A1, EGR1, BRK1, RACK1, RASSF1, STK4, TMSB10, DNAJB1, FUS, NEDD9, COTL1, CBLB, NEDD8, CD63, DOCK11, LGALS3, SPEN, PDE8A, JUND, WDR74, TMEM245, ELL2, MMP24OS, HLA-B, ITGB2, SUB1, SMCHD1, KLRD1, DAZAP2, DCP2, RPL21, NDUFA11, VAMP2, CTLA4, RPL27A, CREM, ATRX, STK17A, RAB37, STX12, RCAN3, RIOK3, DPYD, MBNL1, ZFC3H1, PTMA, GUK1, SPN, CHD4, PIK3AP1, H2BC15, VPS37B, TRAPPC1, WNK1, RPL5, UFD1, KLRF1, MYO9B, CDC27, ITSN2, PRRC2C, KLF3, PDK1, UBC, UBR1, MT-ND2, PGRMC2, CPSF7, VPS26A, ANK3, MYCBP2, SERP1, IQCB1, TMEM9B, RNF213, MIS18BP1, CCL4L2, OST4, CSGALNACT2, PTPN22, CMC1, RNF38, SESN3, SH3BGRL3, ETF1, GK5, RAB1A, NDUFA2, RPS12, TET2, LGALS8, ABI1, BIRC3, S100A8, GZMA, CWC25, PFDN5, C11orf21, NR4A3, NR3C1, EEF1D, ZBTB10, DDX39A, FTL, SEL1L, PDE12, CDKN1B, H2AC6, COG5, LYST, AIF1, BSDC1, UBXN7, CANX, SYNE2, CLK1, ARL4A, CCNK, ENTPD4, TWF1, S100A9, WDR1, ZFAND5, INSIG1, AHR, CD247, PICALM, GTF3C1, FHIT, SCAND1, ATAD2B, THOC1, PDS5B, SUCO, NUP58, GPR65, ROCK1, AK5, REX1BD, CD5, TTC3, SH2D2A, FBXO33, RAB11FIP1, CCL3L1, DNAJC1, CLASP2, SAFB, NUP98, CD7, CEMIP2, ZNF644, ZDHHC20, RPL8, GNG5, JMJD1C, ARPC2, RNF10, RPL22, TUT4, LPP, CD320, USP16, TOMM7, PNRC1, H1-4, CD248, BCL3, TPM3, GLS, NIBAN1, RELB, PIM1, GFPT1, ARB2A, SPTY2D1, GNG2, ZNF281, ATP5F1B, BTBD9, ACTR2, TTC38, BPGM, NFKBIZ, ATP6V1H, ANXA6, CCDC6, GAPVD1, MT2A, DHX15, STARD3NL, RPL37A, FMNL1, GOLGA4, KMT2E, RPL32, CEP78, KDM7A, COX5A, TNFRSF1B, BTBD1, INO80D, RPS19, MIF, ATP8A1, FURIN, HERC5, LUC7L, CD55, UBE3A, BLTP1, RNMT, CTSA, ADRB2, GRK2, RANBP2, VCP, PUM2, RGS10, RPLP0, H4C3, JMJD6, RIN3, STAG2, PTGER4, NAMPT, NUMA1, IRF4, CBLL1, PNPLA8, ZCCHC8, ATP5MK, CD52, PPM1B, NDUFB1, DSTN, HMGB2, IRF1, FKBP1A, CNBD2, ARRDC3, MRPL41, CSRNP1, LTN1, TLE5, NPEPPS, NUP153, PPP2R2B, DDIT4, CYRIB, EML4, ACTG1, ZNF394, ECD, MGAT4A, ATP2B1, MKLN1, METRNL, MT-ND1, ELOVL5, RAF1, SLC1A4, MAP1LC3B, DENND4A, CTSS, RPSA, RHBDD2, HINT1, H2AC8, TLE1, SRSF2, WDR82, EP300, AUP1, KLRC3, TERF1, BCL2, MSI2, CELF1, KLRG1, RPL13A, FCGR3A, TNF, EEIG1, NUP214, FAM13B, IGFBP7, ARK2N, C12orf57, ZNF331, NAA25, NUP133, KCNA3, PRDX1, S100A4, SOD2, GSPT1, USP8, NUCB2, SAMSN1, INPP4B, FXYD7, SBDS, CYCS, CSNK1D, BACH1, PPDPF, CARS1, GRN, PRF1, TMEM41B, RELL1, SGTB, ELP2, BCL11B, MAML2, GLG1, GNAI3, PTTG1IP, HLA-DQA1, PRSS23, SPAG9, SPCS1, ZBTB16, USP34, TLN1, RNF166, H2AZ1, H1-3, MYC, ZNF207, HSP90B1, REL, TTC17, ATP5F1E, SUSD6, USP15, RAB2A, BAZ2A, MBP, GABARAP, ZFYVE27, SRRM2, CHD2, HOOK3, SEC61A1, ANKRD36C, FYN, AKNA, EEF1A1, EIF3L, GPR183, ACIN1, MARF1, TXNIP, ST13, FNDC3A, MYBL1, NCOA2, PHACTR2, LEF1, RASA2, HLA-A, GPATCH8, CERK, RABGAP1L, MOB1A, ZNF92, NSA2, SMC5, BDP1, STAT4, ATP5ME, ATF7IP2, RB1CC1, SRGN, PPP1R10, IRAG2, ANKRD11, APLP2, CSTB, ZNF683, ADAR, PPP1CA, CENPC, ATF7IP, RPL11, EIF4A3, EMB, CD28, CEBPB, JAK1, ACTN4, MECP2, LUC7L3, RPL34, FAR1, CD4, DUSP10, TNFRSF25, SLC2A3, CYBB, YLPM1, RALGAPA1, CIAO2B, S1PR4, ICAM2, DUT, HSPA5, CALR, MRPL10, CLDND1, TBX21, TSC22D3, NCOR1, TMIGD2, PRDM1, SNX9, NDUFA13, CD69, UTY, ASCL2, CEP95, PUM1, RPS4X, CSNK1G3, GPR174, RPL36A, SOCS3, PHTF2, CMTM7, SMG1, BIN2, TYROBP, EIF2S3, MLLT3, YWHAB, BRAF, ITGA6, LAG3, HNRNPA2B1, SPRY1, ITGB1BP1, ARFGEF1, GZMM, EIF5, ITM2B, MAX, VMP1, AOAH, DIS3, RGCC, PRPF3, HNRNPR, NPM1, MIGA1, TENT5C, WAC, HNRNPA0, ARHGAP15, PIK3IP1, SDE2, B4GALT1, EIF1AX, ZZEF1, TESPA1, DICER1, LEMD3, FIP1L1, RPS27L, NKG7, SEC63, RPS29, RGS2, PDE4B, HERC1, GBP2, ZFP36L2, BRD2, ANKRD12, RPS6KB1, RICTOR, MSN, NT5C, BSG, NOSIP, FUBP1, THEMIS, STK10, B2M, PCM1, PTP4A1, CREBBP, HLA-DQA2, EHD4, JMY, RAB14, SCAF4, CD99, ERN1, ITGA4, ATP5MF, SETD7, TPM4, ZNF292, POLR2L, TNFSF8, SP3, GPRIN3, EIF5A, RALGAPB, JOSD1, DHX36, KAT7, HLA-DRB1, INPP5D, TTC21B, FTH1, TBC1D15, TLE4, SETD2, PKN2, ATP6V0E1, TOR1AIP1, HNRNPA1, RPS11, RFC1, GLRX, CCND3, LMTK2, RAC2, SMG6, DDX3X, PRDM2, VPS53, USP9X, CWF19L2, CNOT4, GSTP1, S1PR1, CRNKL1, CTNNB1, CCM2, NT5E, ZBTB35, TTN, IQGAP1, RPS23, EIF3E, TIMP1, ARF1, EEF2, IL2RB, PLEK, CIRBP, LNPEP, EEF1B2, UBAP1, RAD21, CHD6, EMP3, SMARCA2, LUZP1, R3HDM4, CLINT1, TNFRSF9, TNRC6B, ETV3, CLSTN1, CST3, ITCH, LYAR, SMU1, SYNGR1, IRS2, GCH1, SDF2L1, CEBPZ, ARID4A, PDE4D, ZFP36L1, IFNG, CEP85L, MYH9, CD2, TALDO1, MAP2K3, PIM3, UQCR10, SLC38A2, NCF4, SLC4A10, SNAP47, FBXO3, ATF3, DBI, BTG1, AKIRIN1, MT-ND4L, TAGLN2, ITGAL, SQSTM1, LRPPRC, EZR, NDFIP1, PATL1, RALY, POM121C, CAPRIN1, TM9SF2, CISD3, UBA6, UBE2F, WHRN, H3-3B, LDLRAP1, XRN1, RPS9, RPL12, BBX, ATXN7L3B, AGTPBP1, RPL23, HELB, ARHGEF7, DDB1, RPL35, FAM177A1, MYL6, CD6, RPS20, SLC25A36, SERINC1, CD160, RSRC2, HLA-DRB5, WDR43, PCNX1, GGNBP2, KIF2A, PSIP1, DDX24, COX17, ANKRD55, CD3G, ERAP2, SMC1A, CD8A, TOX, PBX4, DOCK10, TSHZ2, ISCA1, ALDOA, PDE3B, MALT1, ZC3H12A, PNN, RPS15A, PASK, BACH2, RSRP1, TMEM107, CTSC, RAB3GAP2, VPS4B, PCF11, SPINT2, NELL2, DGKA, SPTAN1, PFKFB3, HMGN3, PPA1, TMEM131L, SELENOW, ARID5B, STK17B, CACYBP, COG3, YWHAZ, OGA, TRAT1, PKM, PFN1, PTPRE, GRB2, EIF4B, ATP5MC2, FAM133B, RPS14, UBE2J1, SELPLG, PLAAT3, CLIC1, WDR48, GZMH, TENT2, CD164, CSNK1A1, EFHD2, ELL, RPL19, PHF12, ATXN1, HSPA9, STMN1, DUSP4, COP1, PSAP, HSPA13, SMNDC1, PTMS, CD46, TGOLN2, TBC1D23, WDFY1, PLP2, RRP1B, SEC61G, HNRNPU, TNKS2, NSMAF, RPL30, TMF1, PTS, TMEM123, MYO1G, ROMO1, RBM3, ELF1, RBX1, ARID1B, NCBP1, NDUFV2, HSPB1, RPL4, SAR1A, P2RY8, BORCS5, SERTAD2, ZFAND3, AP3B1, IFIT5, TXNDC11, IST1, IFI27L2, RPL9, IFNGR1, DCTN4, KMT2A, EVL, KIF20B, RNASET2, IER2, S1PR5, ZC3H18, VCPIP1, APMAP, TMPO, DOK2, NRDC, TRPM7, KANSL1, MED23, RPL7, RPS3A, IVNS1ABP, GADD45B, TM9SF3, TGFBR3, NDEL1, PIK3R1, KMT2C, RPS28, OSBPL5, PECAM1, PELI1, CCNT1, ARRB2, LAT, RAB8B, RPS4Y1, BUD31, KDM3A, SAMD3, STAM, ZAP70, CASP8, EFCAB14, HECTD1, SPCS3, HERPUD1, ZEB2, S100A10, CYLD, DYNC1LI1, SH3YL1, NCR1, TNFRSF4, ZRANB2, TRA2B, NFKBIA, CHD1, BRWD1, CDK12, SGMS1, BCL2A1, CHD3, TRA2A, CUL2, SNIP1, TIAM1, BTAF1, CD82, PPP1R12A, CHST12, LDHB, IL2RG, TUBA1B, SKAP1, RESF1, CAPZA1, ARL4C, MT-ATP6, USP12, DUSP2, ICE1, P2RY10, LEPROTL1, DYM, EID1, SFXN1, NOP58, GALC, PSME1, PRRC2B, KLHL24, AMD1, FXYD5, SLMAP, TMA7, ACTN1, C1orf21, RPS13, TRADD, RPL36, GATAD2A, RPS2, ZFX, SELENOH, FGFBP2, RBM25, IFITM1, MT-ND3, SIRPG, FOXP3, GAPDH, ARMC8, MT-CO1, CCL4, COX6C, SRSF7, ETS1, TMSB4X, PRP4K, SLC75A1, TMED5, YWHAQ, RORC, EPC1, MON2, TNFAIP3, CCR6, CD44, NAP1L1, SAT1, VPS13D, RAC1, COPA, SERPINB1, CXCR4, PYCARD, ABHD17A, CEP350, TSPYL2, DNM1L, PRNP, UBQLN1, SYAP1, MT-CO2, KLF12, PFKL, MSL2, POLB, NOP53, PHF21A, ITGAM, SF3B1, CDC42EP3, EIF3K, COX6A1, SAMHD1, MAP3K2, DUSP5, SUSD3, HCST, CD27, CALM1, WDR26, PLEKHM1, RBM34, ATP11B, SIN3A, TNIP1, PTTG1, IMPDH2, LCOR, TRAM1, FNBP4, ZNF217, ELOC, IL2RA, NDUFB2, MAF, WDR83OS, SREBF2, LMBR1, THEM4, ICOS, HAPSTR1, PJA2, SHMT2, ARHGDIB, ITGAX, ZNF106, UQCR11, ERCC5, G0S2, YBX1, JUNB, TRIM38, MICU2, RCSD1, HECA, CCNL1, RPRD1B, TUBA4A, KDM6B, CNTRL, SRPRA, GSK3B, RPS18, LPCAT1, DYNC1LI2, ANP32B, MCOLN2, F2R, PCSK1N, WIPF1, SERF2, ARID2, FRYL, LIMD2, SCP2, RPS6, ANKRD17, NFKB1, OCIAD2, SRSF10, PSME4, NIPBL, HMGN2, RPL41, TACC1, UHMK1, SERPINA1, DGKZ, CREBRF, HSPA1B, FCN1, LITAF, LY6E, HSP90AA1, SYNCRIP, MTREX, RIF1, IFITM3, SECISBP2, CHD8, KPNA2, IFRD1, APBA2, ARGLU1, NCF1, MCL1, ZNF800, OPA1, CERT1, RPS8, ARID4B, ZBTB43, CHORDC1, EPHX2, NISCH, H2AC20, LGALS1, MAPRE2, ARAP2, ANXA1, USP22, RPL29, APC, PHF3, SUPV3L1, C12orf75, LRRC8C, ALOX5AP, DDX17, CKS2, AFF4, TPT1, ARIH1, SELL, RPS10, TMEM87A, AHNAK, APEX1, RRBP1, GGA2, CAPZB, CRYBG1, FLNA, DYNC1H1, FYB1, KLHDC2, RBM33, PRKCH, TRAF1, SRSF5, CYP51A1, CALM3, DNAJC3, PABPC1, PAG1, KIR3DL2, METAP2, SLC71A1, PARP14, PRKDC, UBE2S, RPS5, CDKN1A, KLF9, S100A6, GPBP1, PDCD4, HUWE1, CD244, ATP6V0C, TRAF4, YTHDC2, DIP2A, TGFBR2, STAG1, MCRIP1, PHC3, IDH2, HLA-DPB1, KLF6, CES1, FAS, FAM91A1, AKAP13, SPG7, PPP4R3A, PROK2, BLOC1S1, ADTRP, TGFB1, ZBTB11, TSC22D2, PTGDS, USP3, TPI1, PDLIM1, RNF19A, HPGD, MT1X, GNA13, CCL3, IL16, RLF, PCBP1, TFDP2, MAL, PLAAT4, MAN2A1, YWHAH, HAPLN3, NCR3, IL32, POMP, LMNA, PPP1R15B, YTHDC1, A1BG, RNPC3, RBM6, TRAF6, CCND2, SYNE1, RHOH, RPS27A, KDM5A, GLIPR1, SYTL3, EPB41, N4BP2L2, LSP1, CFL1, MDM2, SRRT, LYZ, COMMD6, SAP30BP, SORL1, ARF6, RPL18, APOL3, FABP5, NR4A2, EP400, HSPA1A, PSMC6, TAOK1, SRSF3, SCAF11, CSK, MTMR3, LAPTM4A, CCDC186, TOM1, CHCHD10, IRF2BP2, ZBTB20, ZFR, ILF3, SARAF, NAP1L4, MT-CO3, CD74, TPST2, GPR137B, HBS1L, HTT, WASHC2C, ACAP2, ISG15, TIPARP, ID3, PLAA, AQR, CHMP7, PPP1CB, RPL37, IL18RAP, EFR3A, SEC24B, CNN2, RNF214, MYSM1, RPLP1, RPL31, RBM39, LRRFIP1, DDX5, ASH1L, SNRK, AREG, IDS, USP36, ADAM10, CST7, NCKAP1L, MOB4, SDHA, MIA3, MT-ND6, CARD16, ATP2B4, SRSF4, PHF20, YPEL5, DAD1, RPS16, GADD45A, CD8B, UBXN4, SERTAD1, H1-2, RIPOR2, PPP1R2, EIF3A, SREK1, TPR, GZMK, LRBA, SMARCC1, TRABD2A, GBP5, CORO1B, ADGRE5, SMC3, PTPRCAP, GYPC, TCF7, DDHD1, LCP1, CCDC47, CAPN7, DDX3Y, MT1E, USP14, ELOA, ATOSA, PIM2, BOD1L1, PSMA7, SRSF11, CCL5, AP1G1, CPT1A, OGT, ELOB, RPS21, MBTPS1, PRKAA1, FCRL6, LMBRD1, PARP15, MIA2, ZNF326, SYT11, SUN2, RPL10A, MIER1, AAK1, CAST, NKTR, FBL, LCK, RHOA, ARHGDIA, ERBIN, EIF4G2, LDHA, DDX6, CCR7, HLA-DPA1, RPL35A, PSMA1, ILRUN, CCNL2, RPS6KA5, SIT1, ANXA2, TUBB4B, GCC2, JUN, EIF3H, VPS13B, UCP2, PTPRA, APOL6, MCUB, IGFBP4, MAZ, ZC3HAV1, BATF, ZBTB1, WASHC1, HNRNPH1, USF3, ARPC1B, GIMAP7, RPL13, SETX, LST1, BZW1, CDC14A, MBNL2, LBR, FCMR, RPL26, FCRL3, BTG2, UXT, TCEA3, HLA-C, KLF2, BEX4, RPL14, ATP9B, NDUFB7, PTBP3, CXCR3, RHOB, CEBPD, AP3M2, RCOR1, FOS, PRPF8, GMFG, IL10RA, RNF125, ATP5MC3, ABCF1, MXI1, FHIP2A, SEC14L1, PARP8, MATK, TPP2, KIF5B, TBCA, PDIA3, HAUS3, RPS15, SOD1, FAM53B, H3-3A, HNRNPUL1, ZBP1, STOM, SLC15A4, HLA-E, CTDSPL2, FKBP11, YES1, COX7C, ATP5IF1

Column: 41467_2022_29173_MOESM5_ESM.xlsx-Fig_1f_T-hyperexp_DEGs-gene
Caption: the most significantly upregulated was NKG7, which is essential in the mobilization of cytotoxic vesicles**2**  Supplementary Data 2
Genes (415): DYNLRB1, PRP4K, RIOK3, EIF4B, MT-ND2, PLIN2, SUN2, NT5C, EEF2, FOS, S100A8, PSAP, PTBP3, ATP5MC3, NDUFAF3, SNRPD3, CCL4L2, RNF145, CCL3, CST7, CD40LG, SDF2L1, DDIT4, SMDT1, WHAMM, RBBP6, RPS27L, TMBIM6, RPS26, PSMB10, NCR3, UBL5, EML4, SBDS, BTG3, SH2D1B, HNRNPL, NFKBIA, MT-ATP8, ATP6V0E1, NDUFB7, LYST, CARD16, CSDE1, GZMH, PHF3, RPS15, SORL1, REL, TTC38, SMC3, PLAAT3, HNRNPA1, HDIP1, TUBA4A, CD4, RPS2, PLAAT4, EEF1G, IL7R, IFIT2, STK17A, KIR3DL2, REST, WDR83OS, ITGAM, AMD1, KLRF1, TRA2B, BCLAF1, SERTAD1, RAB29, RPL12, BRK1, ADGRG1, ABRACL, BLOC1S1, PDZD8, HLA-DQA1, SP3, MBP, ZNF207, HLA-DRB5, TIMM17B, BNIP2, BATF, FKBP8, SYF2, RHOB, MVD, SF3B1, TUBA1A, CEBPZ, AAK1, RAD21, CD3D, S100A10, PSME2, MICOS10, FCN1, GNG5, HSPA8, HMGA1, RNF130, FAM107B, MYL12A, MT-CYB, DBI, TLE5, SFPQ, AHNAK, ANKRD11, CAMK4, SRRM1, NDUFB2, CST3, PECAM1, LYZ, HCST, RER1, NUFIP2, TTC39C, ATP5F1A, IFI27L2, CLIC3, SESN1, RACK1, RAB5C, MYL6, RPL26, PTPRCAP, PROK2, SYNE2, SELL, HSPA9, LCP1, MXI1, CWC15, NOP53, ANXA1, PRELID1, GZMK, CDC42EP3, CYCS, CISD3, CDC42, DYNLL1, TMEM179B, TYROBP, H2AC20, TMSB10, YWHAQ, CLINT1, H4C3, RHOH, GGNBP2, LIME1, TOB1, IFITM3, RHOC, KLRB1, ARAP2, CD8B, ATP5F1D, MRPL20, FABP5, UQCR10, CDV3, VCAN, ISG15, H1-4, MCUB, RPS4Y1, PRDX1, TPM3, RBX1, SERPINA1, USP3, TIGIT, ATP5F1E, CD160, TMSB4X, NKG7, AIF1, TBCB, PABPC1, SNAP47, PTGDS, PSMA5, ZFP36, KLRD1, ERN1, ZNF683, PRF1, S100A11, SPTY2D1, DNTTIP2, FKBP11, NR1D2, TECR, ASCL2, IFITM2, OAZ1, EVI2B, FAM177A1, JUN, TIMP1, ATP5MC2, TC2N, SNRK, MED15, ANP32B, PPP2R5C, JAK1, RPS10, COTL1, H1-3, RPL4, SRSF2, TAGLN2, GORASP2, SLC1A4, UBB, PRNP, UCP2, TERF2IP, SELENOK, TBC1D10C, RSL1D1, LIMD2, ISCA1, WBP11, CDK2AP2, ANKRD12, IER2, PAXX, GZMB, CHD3, TRABD, FNBP1, PRDX5, VPS28, TSLIG1, SPOCK2, CHMP4B, COX17, UBC, S100A9, MT-ND5, NDUFA11, DDT, EIF3A, AREG, MZT2B, CAST, SSBP4, CNOT1, KLF3, CYBB, GCC2, RBL2, CHST12, HSP90AB1, FCMR, IFNG, CD52, TKT, RPL38, PDE3B, METRNL, FGFBP2, CD68, PSMA7, FXYD5, LAPTM5, TCF7, PPIA, FCGR3A, RORA, SCAF11, PSMB9, ISG20, PRRC2C, HEBP2, PTPN6, CD48, SOD2, RGS10, MT-ND1, GABARAPL1, OSER1, PNRC1, LTB, CD8A, HLA-DPB1, POLR2G, GPR183, CTSS, ARID5B, COPS2, SH2D2A, LAG3, OXNAD1, CMPK1, EIF4H, SPI1, CCL4, TRMT112, SLC7A5, FBXL5, RPS29, IL2RG, KLF10, TMEM123, ATP5MG, IFITM1, TSC22D3, NCOR2, ATP5F1B, PCBP1, CRTAM, ITGB1, KLRG1, NPM1, GTF3C1, PSMB3, SLA, RELL1, LST1, PRSS23, G0S2, MT-ATP6, TUBB, PDE4D, SLC3A2, HIF1A, DAD1, POP4, MT-ND6, RIPOR2, PFN1, BNIP3L, RBM39, FYB1, SLA2, NSA2, TPT1, ITM2B, PDLIM1, GTF2B, CDKN2D, VIM, HNRNPU, UBE2L6, CTSW, BANF1, CMC1, HLA-DRB1, MYBL1, CD53, SH3BGRL3, TUT4, NEDD8, TIPARP, SERF2, ARLN, EDF1, SRRT, ZNF292, HLA-DQA2, STARD3NL, CENPC, OSTF1, RAD23B, EMD, SLC25A36, PTP4A2, RSL24D1, PDCD6, SET, PMAIP1, MSN, ELOB, CREM, PARK7, ELF2, TPI1, CREBRF, EIF2S3, UBE2F, PBXIP1, CD44, RSBN1L, SELENOW, TRIR, FCER1G, OGA, LSP1, TRAPPC1, RGS1, SLC75A1, NAP1L1, RAB14, PIK3R1, GNAI2, EEF1A1, FOXP1, MBNL1, GNLY, ADGRE5, NSG1, BEX2, DUSP1, APLP2, SLC71A1
